Paper: PMC5772647
Gene lists read by software from the paper's tables and supplementary files (Rummagene). Names were converted to human gene symbols, whatever the organism studied; row order is not kept.

Column: 41467_2017_Article_2662.nxml--Gene
Caption: vitamin D intake, were available for a subset of 13 cohorts and an additional **2**  Results from the SNP-by-dietary vitamin D intake interaction analysisEffect (Beta_G)First stage discovery meta-GWAS(N = 79,366)GCNADSYN1/ DHCR7CYP2R1CYP24A1AMDHD1SEC23A
Genes (5): AMDHD1, CYP24A1, SEC23A, GC, CYP2R1
